Source: Rummagene, which extracts columns of genes from supplementary tables. Genes are given as human symbols even where the study used another organism, and not in the table's order.

Genes (1230): DNM1L, KPNB1, ENAH, RCOR3, SART1, RFC1, COPS7A, IPO7, MRTO4, GMFB, CCT8, REPIN1, TCEAL4, CHAMP1, NANS, NOP58, NACC1, MIER1, CWC15, OR2D2, SLC25A5, NCBP2, KRT18, PQBP1, TRIR, CRNKL1, PRPF38B, PPP1R14B, RPS6KA4, CCDC124, AURKC, DAZAP1, TRMT6, EIF4A3, LGALS1, DTD1, ZNF800, CIC, SS18L1, SKP1, CBL, PWWP2A, BCCIP, H1-5, AHCY, SSRP1, OAS3, DHX38, EMD, CBFB, CTDP1, MAGOH, GIPC1, DDHD1, CWC27, EEF1D, UTP6, TRMT5, HTATSF1, AHCTF1, RPL30, KIF2A, RUVBL2, CDK13, MED12, MKI67, ARHGAP5, ODR4, SNW1, EFHD2, SRSF4, H1-2, PSMD3, SFPQ, CORO1C, PUS7, LPP, SLC4A1AP, RPS7, ZC3HC1, PLPBP, WBP11, NEBL, CSDE1, CCT5, CRIPT, ALDOC, RPL4, SSH3, CALD1, SMCHD1, RPP38, MIF, RAB3GAP1, BCL3, HEATR3, AP3D1, THRAP3, ACTBL2, HMG20B, AFDN, RANBP2, RNF213, JMJD1C, PABPN1, CEBPZ, CSNK1A1, LANCL1, PSME3IP1, SUMO3, PPP2R5C, PAK2, HSPA1B, LMNA, WT1, PAF1, TFIP11, INTS4, POLL, MSL1, POLE4, RBM26, KHDRBS1, ZBTB4, METTL18, LACTB, EZR, CPSF6, PPP2R5D, INIP, UBA52, PCMT1, MOB1A, GTF2E2, KDM5C, SF3B1, SUMO2, SLU7, L3MBTL2, APTX, RPS28, CLINT1, RB1, GTF2E1, DR1, EIF4H, NOLC1, PFKP, PCLAF, PNKP, HDAC1, ZNF207, PPIG, UTP20, CTNNA1, NCAPG, PHLDB2, HNRNPUL2, ARMC1, SRP14, CUTC, CRABP2, ANP32A, ANXA1, WDR12, PAGR1, EIF2A, FOXK1, RPS4X, CDC37, ARCN1, RPS11, NIBAN2, RTF1, EYA3, SNRPE, PPP1R12A, UBE2V2, PSPC1, GRHL2, NMNAT1, IL18R1, ARFGAP2, SMC1A, POLA1, DDX21, PPHLN1, BCL9L, HNRNPH1, FLNA, CHD3, SRRM2, ANKRD11, NIFK, SSB, IRF2BPL, STK32C, DHX9, RPL17, RPS21, DDX1, UBE2I, MTREX, EIF2S3, MORC2, NUP133, CWF19L1, SCAF1, NCOA6, SNRPA1, AKAP8L, ACTR2, DHX16, LIMA1, PRC1, MPHOSPH8, DBI, DNTTIP2, TAF4, PGAM1, SEPTIN11, HMGB3, HSPE1, ABCE1, ATRIP, TRIP12, LDHB, PPIL2, DDX18, RAB13, BIN1, LAP3, TRMT1, RRP12, MECP2, H2BC14, DDX59, GSTO1, PSMD9, SMN1, MAD1L1, RNPS1, CBX3, SAMHD1, NAMPT, FTSJ3, EIF4E, MVP, RBM28, TDP1, ATXN2L, ZCCHC8, SRRM1, MRGBP, ARPC2, CACYBP, RBM22, PRR12, RPL7, ADK, MED1, RPS23, LARP7, PSIP1, CRTC3, CNOT6L, CUL3, H2BC17, SPATS2L, NOP2, NCBP3, STIP1, RPS6, PDLIM1, SUPT16H, RPL11, CHD8, SMARCC2, CEP170, TOX4, VRK3, PARP1, MBD2, TLE1, LIG3, ERCC3, C16orf78, PSMD1, ANLN, ZNF787, RALY, DHRS2, SENP3, MORC3, ACIN1, RBBP4, HNRNPA1, PRCC, H4C1, RPL22, CFL1, HNRNPM, PPP1R14A, RPL24, VCL, MLH1, MCRIP2, IQGAP1, CAMK2D, EIF3A, TOM1L1, RPL26, ENSA, TCF3, PSMD12, NCOR2, CTCF, CHMP1A, CNOT1, EXOC4, TOP1MT, NAB2, ZRANB2, NCAPH, YY1, DNAJB1, EIF2S2, EAF1, PCBP2, PLEKHA7, RIC8A, CWF19L2, BPTF, DYNC1LI2, HSP90AB1, MISP, ALDOA, HINT1, SF3A3, ACSF3, ZNF512B, METTL5, BACC1, YWHAE, SEC24B, SNRPG, BAG3, ZNF148, RECQL, UBXN1, BTAF1, RAD54B, MTA2, H2AX, MFAP1, NUCLEOLIN, NOL6, CHMP4C, WDHD1, TOMM34, SBDS, ZNF592, MYO1E, PLRG1, RAN, DNAJA2, SNRNP40, FLNB, EPS8, ZC3H4, ZNF462, PHF23, TAF15, PLEC, TALDO1, QSER1, EIF4B, DDX24, ZNF532, PCYT1A, PATJ, EIF3H, PLK1, TNFAIP2, NBN, RRP8, METTL1, SAP30, PFKL, SLC27A4, SUGP1, FRG1, RPS8, PRDX1, DBNL, FANCD2, RNGTT, KLRK1, NUMA1, SRSF5, TUFM, PRPF38A, H2BC9, CCAR2, PARK7, BRPF1, RPS20, PHB1, ABCF1, MSH6, HABP4, LAD1, RPL5, NELFE, ZNF281, GATAD2B, KARS1, ACTB, CTNNBL1, NCAPD2, OLA1, PHIP, SAP30BP, DNAJC17, TRIM33, TSSC4, PTBP1, EP400, TRIM28, PRPF40A, CT45A1, YWHAG, AQR, PDE12, RPL6, CNN2, C11orf98, ZC3H11B, CPNE3, U2SURP, RPL19, HMGA1, RCOR1, EHMT2, CFAP20, EML4, UPF1, SERBP1, VPS4A, TMSB10, RSL1D1, KIF23, PCNP, SMARCA1, ZBTB1, INTS15, PARN, TPR, YKT6, SPTBN5, NSD3, RFC4, RRBP1, CLASRP, DCTN6, MSN, VIM, CUL1, IMPDH2, DCPS, DIAPH1, CD2AP, SUGP2, HSPA4, EHD4, TPTE, WDR33, RPL27A, RPP30, RPS13, MOB3A, DYNC1LI1, RIGI, FUNDC2, SCIN, PAPSS1, HMGB1, API5, CENPV, ANKRD33B, LARS1, DYNC1I2, S100A10, RBM39, MYL6, ACTN1, CUL5, SYNCRIP, SRSF6, ZNF516, XRCC4, PDAP1, BRD2, HNRNPA2B1, CORO1B, DDX17, EDC4, FUS, PRP4K, SNRPB2, HNRNPC, CDYL2, XRCC5, EIF3C, SPAST, NFIL3, SH3KBP1, DDX42, ARHGEF37, SF3A1, DHX15, ENO1, CAMK2G, CCNA2, NECAP1, AIF1L, VARS1, BEND3, CAST, RPL9, TLE3, DTX3L, UNC45A, ZMYM2, CHAF1B, TCF20, RPL3, PHC3, TAGLN2, PSMA7, SF3A2, KPNA1, MATR3, PCNA, PAFAH1B1, YARS1, RNF113A, PALLD, NONO, ABCF3, UBE2M, SFN, FBXO5, GEMIN5, NOSIP, NHEJ1, POLD3, BOD1, LRBA, FUBP1, PPM1G, TPI1, H1-10, KMT2A, ZNF280C, ZC3HAV1, FOXP1, PRRC2A, PDS5A, THUMPD1, PRKRIP1, RPL13, CHD2, NKAP, EEF1A1, RBM33, PABPC1, APEX1, UBA1, WDR44, RPUSD2, QRICH1, DNAJC8, PTMA, S100A11, PAWR, SIN3A, SEC31A, PKM, CAVIN3, CNOT12, RTKN, TCOF1, SPTBN1, ARFGAP1, RPA1, DUS1L, SHB, TTLL12, MYBBP1A, TBCA, SLTM, CHMP5, BRD4, USP47, SMC3, WAPL, VAPA, RBM17, KDM3B, EIF4A1, AP3S1, EIF2S1, NOL10, PTPN2, LIMCH1, CALR, YLPM1, SACK1H, COMMD8, MPP1, RCC2, VCPIP1, CSRP1, P4HB, WBP4, DSP, HNRNPF, CLIP1, SAFB2, HNRNPLL, PPIA, DDX39A, PPP1R10, GAPVD1, U2AF1, KPNA6, PRPF8, FAM50A, RRP9, RGS10, NOP56, LENG8, PPFIA1, TRERF1, OGT, AGFG1, EXOC8, MYL6B, PAPOLA, SEPTIN9, H3-3A, HMBS, XPO5, NELFA, PPP1R13L, MTA1, SPAG7, ZNF217, RPN1, NPM1, EDF1, NVL, MYG1, UBE3C, MAPRE1, MYH9, CCT4, RPS12, PAICS, RPS2, KRR1, HDAC6, BUD13, CUL4B, TJP2, CCNT1, CHMP1B, NSUN2, UGDH, TRIM47, MCM2, PSMC1, XAGE1A, HMOX2, SPTBN4, ARL3, PDIA3, SETD2, GCLM, CREB1, SYCP1, NME2, OBI1, ZFR, WDR43, PPIL4, HDGFL2, CHERP, CMTR1, RAB3GAP2, DDT, PRKAR2A, GPKOW, SMARCAD1, PLIN3, S100A2, CRYBG1, COPS4, ARL6IP5, HDLBP, RPS14, KIF5B, ZNF598, PRPF3, PDCD5, GPI, AATF, TES, GPN1, CHMP2A, CDV3, TLN1, PCBP1, PPP1CA, AIP, HNRNPL, ZMAT2, HNRNPA0, HSPD1, IFIT3, DCTN2, XRCC6, TSLIG2, OGFR, KHSRP, SMARCA5, PACS1, PRKDC, HEATR1, MPRIP, TBL1XR1, EIF5A, RBMX, RBM15, COTL1, TUBA1B, CEP43, NCDN, CAPZA2, HLTF, SMC5, TOP2B, DNMT1, ZFYVE19, YAP1, CLTB, RANBP1, CHMP3, PHAX, SH3GL1, DPF2, ATXN1, SYMPK, TIMELESS, ZFAND1, SYAP1, GPS2, TNS3, CCT6A, AKAP8, WDR89, SS18, PFN1, TJP1, NAP1L4, USP3, OCIAD1, CD2, INTS10, CANX, PPP1R11, PFDN2, GPATCH11, EEF1B2, CENPE, DDX52, U2AF2, BAZ1A, STAT1, LASP1, ZNF185, EIF5B, PYM1, HCFC1, COIL, RPL23A, EIF3B, TKT, MTHFD1, RBM5, EIF4G2, CAB39, ZBTB10, TPX2, SNX9, PEA15, STK25, UBN2, CDYL, YWHAZ, MRE11, H2BC26, ADIRF, RBM25, FKBP4, YWHAQ, RRP7A, EIF3G, POLD2, MAPRE3, PYGB, NFIC, CDK12, HIRIP3, RPL31, CBLL1, UBE2K, PFKM, ELOF1, EHMT1, CNBP, CPNE1, TXNDC9, DDX5, GTF3C4, RALB, PDLIM3, PSMA1, LRRFIP1, GIGYF2, DKC1, PPWD1, XPO7, PPA1, MDC1, CHD4, CAP1, ATOX1, SP100, CLTC, RPSA, PSMA3, IGBP1, PRPF4, HUWE1, GBP1, CDK7, PHF6, KIAA1671, TCEA1, UBE2T, MBD3, HSP90AA1, LARP1, HNRNPK, BCLAF1, ADAR, HDAC7, RIF1, DCTPP1, AHNAK2, PRRC2C, ZNF609, TCEAL3, TP53BP1, NUCKS1, CHD1L, ARPC5, ZYX, RBBP6, ALYREF, ORC2, FARSB, GLOD4, PELP1, SARNP, LDHC, EPN1, SRBD1, DLGAP4, RPS5, PSME4, ILKAP, ZMYND8, GAPDH, UTP3, NAT10, AHSA1, TPM4, BZW2, HDGF, SUB1, SEC16A, TOP2A, CASP3, FEN1, ARL6IP4, RYBP, PPP4R3A, IARS1, ZBTB7A, THYN1, NSF, RREB1, PDS5B, TXNRD1, RPLP2, NUP98, SIRPA, GON7, GARS1, RPS16, PPAN, DHX37, XRCC1, MSH2, RPS25, PALM2AKAP2, RPS10, FLYWCH2, FDPS, CCS, PBRM1, ZFP91, CTBP2, CXXC1, EIF3L, JPT1, RRP1B, PPP1R2B, NOC4L, PLS3, TMSB4X, EIF5, DRG2, UBE2V1, H2AZ2, METTL3, RRS1, GSE1, HNRNPD, RSF1, XPC, RPS3, VAPB, MORF4L1, RPAIN, BBX, MGA, GTF2I, RBBP7, C19orf53, CIAPIN1, UPP1, RPS19, EIF3D, PKP3, MDH2, SLC4A7, HSPA5, SUDS3, NSFL1C, XAF1, LDHA, HSPB1, PHC2, DDX41, CHMP4B, ARHGEF18, EIF4G1, FIP1L1, KBTBD2, CCT3, ZHX3, H2BC5, NUP50, AHNAK, ATM, PRPF31, RPL10A, YTHDC1, GATAD2A, ANXA2, MEAF6, EMG1, TBC1D5, ATXN1L, HDAC2, PPP2R2A, RPS17, ITGB1, RACGAP1, ARID3B, H2BC13, SLFN13, PABIR2, NCOR1, NUDT21, SFMBT1, CCNK, RBM27, PUF60, CHMP2B, KIF1C, LRRC59, CRIP2, FNBP4, DSTN, OGA, INTS12, MNAT1, RBM14, RPS29, GDAP1, NOP9, TBL1X, SMARCC1, CSRP2, SF3B2, ESF1, FSCN1, KIAA1143, RPL34, ZNF114, OTUB1, CNNM3, KIF4A, ATF1, GTF3C1, ZNF638, CAPG, SLC27A3, HSPA8, PPIB, SPIN1, IRF2BP2, CSTB, PRMT5, BOD1L1, CBX1, AKR1B1, ATRX, SLK, NSRP1, TBCB, H2BC15, DDX46, TANGO6, UIMC1, ZNF292, PHRF1, AP2A1, CALM3, CNOT2, SF3B5, NUP214, IRS4, CBX5, TCP1, SAFB, ELOA, BZW1, FOXK2, RPS9, MPHOSPH6, PSMA6, SET, CTTN, DPYSL2, SMTN, NCKAP1, ZNF687, TP53, CFDP1, RTF2, USP7, EEFSEC, INTS3, PDLIM5, H2AC14, BTF3, CLTA, ELL, C2orf76, TRA2B, SNAP29, ECPAS, TRA2A, ADNP, IRF2BP1, CZIB, NHLRC2, PRPF6, CNOT3, GTF2F1, PDLIM7, ARPIN, PKN2, STX8, ELAVL1, CAVIN1, FKBP3, DDX39B, BRD3, RNMT, WDR77, GINS3, TUBB, CRIP1, RPL27, POP1, NUDC, ZMIZ1, PAK1IP1, ZMYM3, YJU2, SKIC2, ZC3H15, WDR4, TOP1, PGLS, ACTN4, RAI1, PRDX6, IFI16, UBE2N, PINX1, SMNDC1, DIDO1, S100A6, ZNF672, TMOD3, UBE2E1, MAP2K4, MAP4, WIZ, ACTA1, EXOC2, CHLSN, DPP9, NIPBL, GPATCH8, CYB5R3, BAZ2A, POLA2, BOP1, ARPP19, ORC4, PPME1, RPL7A, WRNIP1, REEP5, TARDBP, KIF2C, OVOL2, PYGL, SF1, PIP4K2C, BAG2, CHORDC1, EXOSC10, EIF3J, NSMCE4A, DCUN1D5, RPS3A, HNRNPU, SNUPN, STMN1, PDLIM4, IK, SINHCAF, EEF2, SNX30, PGK1, H2BC4, SPEN, ZC3H14, CNN3, UBA2, PML, PTPN12, ERCC5, TPD52L1, MIDEAS, KDM1B, EEF1G, LYAR, NSL1, CPSF1, TLK2, NSD2, ILF2, ZC3H18, DDX3X, C9orf78, RPS27, TMPO, SOAT1, PMVK, ROCK1, PPP1CB, PES1, DCUN1D1, SAMD9, EP300, LCP1, DSG2, TPD52, RPL29, MXRA7, MICALL2, FBRS, MACROH2A1, HSPBP1, CCT2, PAXX, DFFA, CD2BP2, ZBTB7B
Column: IJO-66-5-05739-Supplementary_Data3.xlsx-Supplementary_Table2-Unnamed_4

Genes (13): HSP90AA1, ECPAS, PRKRIP1, HDAC6, ACTB, FLNA, MNAT1, CBX1, MKI67, FOXK1, VARS1, RACGAP1, MYH9
Column: IJO-66-5-05739-Supplementary_Data4.xlsx-Supplementary_Table3-Gene_name

Genes (14): AHR, C3, KDM4B, PTK7, KLC4, SLC4A7, LOX, AKR1C3, AP3M2, CMIP, NDRG1, ASMTL, MOB3A, ISYNA1
Column: IJO-66-5-05739-Supplementary_Data5.xlsx-Supplementary_Table4-Gene_name

Paper: PMC12002671
